Paper: PMC8858303
Gene lists read by software from the paper's tables and supplementary files (Rummagene). Names were converted to human gene symbols, whatever the organism studied; row order is not kept.

Column: 12328_2021_Article_1555.nxml--Cytokines
Caption: there are several other cytokines which cause inflammations in IBS are given in Table **2**  List of cytokines and their activitiesIL-4IL-6IL-10IL-11IL-13II-1raTGF-αTGF-β
Genes (5): IL13, IL10, IL6, IL4, IL11
